Gene lists read by software from the paper's tables and supplementary files (Rummagene). Names were converted to human gene symbols, whatever the organism studied; row order is not kept.

Genes (1171): A4GNT, ABCB5, ABCC5, ABCF3, ABCG4, ABHD13, ABHD2, ABI2, ABL2, ABTB2, ACACB, ACOX1, ACSL4, ACSS2, ACTR1A, ACTR2, ACVR2A, ACVR2B, ADAM10, ADAMTS3, ADAMTS5, ADAMTS6, ADAMTSL1, ADAMTSL3, ADAP1, ADCY5, ADNP2, ADORA2A, ADRB2, ADSS2, AEBP2, AFF4, AGO1, AGO4, AHCYL2, AHNAK2, AJUBA, AK9, AKAP12, AKT3, ALDH1A3, ALDH6A1, AMER1, AMMECR1, AMMECR1L, AMOT, AMOTL1, ANK2, ANKIB1, ANKRD11, ANKRD13B, ANKRD33B, ANKRD46, ANKS1A, ANKUB1, ANLN, ANO3, ANXA11, AP1S2, AP2B1, AP5B1, APLN, APP, AQP11, AREL1, ARFGAP2, ARHGAP12, ARHGAP20, ARHGAP32, ARHGAP5, ARHGDIA, ARHGEF12, ARIH1, ARL2, ARL3, ARMC1, ARMC8, ARMCX2, ARPP19, ARRDC4, ASB1, ASB7, ASH1L, ASNSD1, ASPNAT, ASTN1, ATF6, ATG13, ATG14, ATG4B, ATG9A, ATP13A3, ATP1B4, ATP4B, ATP7A, ATXN1L, ATXN2, ATXN7L1, ATXN7L2, ATXN7L3, ATXN7L3B, AVL9, AXIN2, B3GNT2, B4GALT1, BACE1, BACE2, BACH2, BAG4, BCAP29, BCL11B, BCL2, BCL2L2, BCL7A, BCL9L, BMPR1A, BMX, BNIP5, BOLA3, BPIFA1, BRK1, BTAF1, BTG2, BTLA, BTN1A1, BTRC, BZW1, C11orf24, C11orf68, C12orf76, C15orf40, C1QL3, C1orf21, C1orf226, C2orf42, C2orf72, C5orf63, C8orf58, CA8, CAB39, CABLES2, CACNA1E, CACNA2D1, CACNA2D4, CACNB4, CADM1, CALU, CAMSAP1, CAPRIN1, CAPZA2, CARD10, CARM1, CASK, CASR, CASZ1, CBFA2T3, CBX2, CBX4, CBX6, CC2D1B, CCDC149, CCDC179, CCDC18, CCDC28A, CCDC6, CCDC81, CCDC83, CCDC85C, CCDC88C, CCND1, CCND2, CCND3, CCNE1, CCNJ, CCNJL, CCNT1, CCNT2, CD28, CD2AP, CD3E, CD40, CD47, CD80, CDC14A, CDC23, CDC25A, CDC27, CDC37L1, CDC42, CDC42EP2, CDC42SE2, CDCA4, CDHR1, CDK17, CDK5R1, CDK6, CDK8, CDS2, CDV3, CEP55, CERT1, CHAC1, CHD2, CHD6, CHEK1, CHIC1, CHORDC1, CHPT1, CHRNB2, CHUK, CLCN3, CLCN4, CLCN5, CLDN12, CLDN2, CLOCK, CLSPN, CLU, CLUH, CMC4, CMTM4, CNIH2, CNN1, CNNM2, CNNM3, CNOT6L, CNTN3, CNTNAP1, COBLL1, COL12A1, COL24A1, COMT, COPS7A, COPS7B, CPEB2, CPEB3, CPNE1, CPSF6, CPSF7, CREBL2, CREG1, CRIM1, CRKL, CSDE1, CSMD1, CUL2, CWC15, CXCR3, CXCR5, CYB561, CYB561A3, CYB561D1, CYB5B, CYP26B1, CYP2S1, DACH1, DAZAP2, DCAF7, DCAF8, DCLK1, DCP1A, DCUN1D1, DDX3X, DDX3Y, DEDD, DEF8, DENND2C, DENND4A, DENND6A, DENR, DEPDC4, DEPDC5, DHRS7, DICER1, DIXDC1, DLL1, DLL4, DMPK, DMTF1, DNAI7, DNAJA1, DNAJA2, DNAJB4, DNAJC16, DNAJC24, DNAJC5, DOLPP1, DPP8, DPY19L4, DRD1, DSEL, DTNA, DYNC1I1, DYNC1LI2, DYRK1B, E2F3, E2F7, EDA, EFCAB5, EFNB2, EGLN1, EIF3A, EIF4E, ELAC1, ELAC2, ELK4, ELL, ELL2, ELMO2, ELMOD1, EMC4, EML6, EN2, ENAH, ENTPD1, ENTPD7, ENTREP2, EOLA1, EOLA2, EPB41L1, EPB41L4B, EPC1, EPHA1, EPHA7, EPHB2, ERC2, ERLIN2, ESPN, ESRP1, ESRRA, ESRRG, ESYT3, ETNK1, EXOC3L2, EXT2, EXTL3, EYA1, EYA4, FAM110C, FAM133B, FAM135A, FAM161A, FAM174B, FAM81A, FAM89A, FAM91A1, FASN, FAT3, FAT4, FBXL20, FBXO10, FBXO21, FBXO22, FBXO33, FBXW7, FCHSD1, FCHSD2, FDFT1, FERMT2, FGF18, FGF7, FGF9, FGFR1, FGFR4, FHIP2A, FKBP1A, FLCN, FLT3, FNDC3B, FNTA, FOSL1, FOXK1, FRMPD1, FRS2, FRY, FRYL, FSD1, FSTL4, FURIN, FZD6, G0S2, G2E3, GABARAPL1, GABRA1, GABRE, GABRP, GATAD2A, GATAD2B, GCC2, GCNT3, GDI2, GDPD1, GFAP, GGA3, GHR, GHSR, GLCE, GLRX, GLS2, GLUD1, GLYATL3, GNA12, GNAI3, GNAQ, GNAT1, GOLGA1, GOLGA4, GOLT1B, GORASP1, GPATCH8, GPN1, GPR63, GRB10, GRB2, GRM1, GRM7, GRPR, GSTCD, HAPSTR1, HARS2, HAS2, HECTD1, HELZ, HEPHL1, HERC6, HIGD1A, HIPK2, HIPK3, HIRA, HMBOX1, HMGA1, HMGA2, HOXA10, HOXA3, HOXC8, HPCAL4, HPSE2, HS3ST5, HSPA1B, HSPA4L, HSPA8, HSPE1-MOB4, HSPG2, HTR2A, HTR4, IARS1, IDH3A, IFT74, IGF1R, IGF2R, IGSF23, IHH, IKBKB, IL10RA, IL17RE, IL7R, INSR, IPO7, IPO9, IPPK, IRAK2, IRF2BP2, IRS1, ISLR, ISM2, ISOC1, IST1, ITGA10, ITPR1, IVNS1ABP, JARID2, JPH3, KANK1, KARS1, KBTBD2, KCNAB1, KCNC2, KCNG4, KCNIP1, KCNJ11, KCNJ2, KCNK10, KCNMA1, KCNN4, KCNQ5, KCNU1, KCTD1, KCTD8, KDSR, KIAA1549, KIF1B, KIF1C, KIF21A, KIF23, KIF3B, KIF5A, KIF5B, KIF5C, KL, KLC1, KLC4, KLF7, KLHDC8B, KLHL15, KLHL18, KLHL2, KLHL26, KPNA1, KPNA3, KRTAP11-1, KRTAP4-4, KRTAP4-6, KY, LAMC1, LAMP3, LATS1, LATS2, LDLRAD2, LGI2, LGR5, LHFPL5, LHPP, LHX3, LIPE, LITAF, LMAN2L, LMTK1, LRIG1, LRIG2, LRP1B, LRP2, LRP6, LRRC27, LRRC7, LRRFIP2, LRRK1, LRRN3, LRRTM2, LSM11, LUZP1, LY9, LYNX1, LYPLA2, LYPLAL1, LYZL4, M6PR, MAFK, MAMLD1, MAN2A2, MAP2K1, MAP2K3, MAP3K3, MAP3K4, MAP3K7, MAP3K9, MAP7, MAPK8, MAPK9, MAPRE1, MASP1, MBNL2, MBTPS2, MCFD2, MDN1, MED26, MEOX2, METTL8, MEX3C, MFAP5, MFN2, MGAT4A, MIB1, MICAL2, MIPOL1, MKNK1, MKX, MLLT6, MLYCD, MMD, MMS19, MNT, MOB3B, MOB4, MOCS3, MOV10, MRAS, MRPS2, MTAP, MTHFR, MTMR11, MTMR3, MTMR4, MXD3, MYADM, MYB, MYBL1, MYEF2, MYLK, MYLK3, MYLK4, MYO5A, MYO5B, MYRIP, MYT1L, N4BP1, NAA15, NACC2, NAPEPLD, NAPG, NAV1, NDP, NEBL, NECAP1, NEDD9, NF1, NF2, NFATC3, NFE2L1, NFRKB, NFS1, NHLRC2, NHSL1, NISCH, NLRX1, NMD3, NOB1, NOTCH2, NPAS3, NR2C2, NRARP, NRBP1, NRN1, NRP2, NTRK2, NUAK2, NUCKS1, NUFIP2, NUP50, NXPH1, OCRL, ODAD4, ODF2L, OGT, OMG, ONECUT2, OOEP, ORC4, OSCAR, OTUB2, OTUD4, OTUD5, OTUD6A, OTX1, PABIR1, PABIR2, PACRG, PAFAH1B1, PAFAH1B2, PAFAH2, PAG1, PANK1, PANK2, PAPPA, PAQR3, PARD6B, PARP12, PARVA, PCBP4, PCDH17, PCDH9, PCDHA1, PCDHA10, PCDHA11, PCDHA12, PCDHA13, PCDHA2, PCDHA3, PCDHA4, PCDHA5, PCDHA6, PCDHA7, PCDHA8, PCDHA9, PCDHAC1, PCDHAC2, PCMT1, PDCD1, PDCD11, PDCD4, PDE3B, PDIA6, PDIK1L, PDK3, PDK4, PDLIM5, PDPR, PDZD8, PEAK1, PEDS1-UBE2V1, PELI2, PEX12, PEX13, PEX5, PFKFB4, PGM2L1, PHACTR2, PHF19, PHF20, PHF21A, PHIP, PHKA1, PIAS1, PIAS2, PID1, PIEZO1, PIGB, PIK3C2A, PIK3R1, PIP4K2C, PISD, PITPNA, PKDCC, PLAG1, PLAGL1, PLEKHA1, PLEKHA5, PLEKHB2, PLEKHH1, PLRG1, PLS1, PLSCR4, PLXNA2, PLXNA4, PLXNC1, PMM1, PNPLA6, POLR3F, POM121C, POPDC1, POU2AF2, POU2F1, PPFIA2, PPIF, PPIL4, PPM1A, PPM1D, PPM1E, PPM1H, PPM1K, PPM1L, PPP1R11, PPP1R2, PPP2R1A, PPP2R1B, PPP2R5C, PPP6C, PPP6R3, PPT2, PRDM4, PRKAA1, PRKAR2A, PRKG1, PRR11, PRR13, PRTG, PSAT1, PSKH1, PSMA5, PSMD7, PSME3, PSMF1, PTAR1, PTCD3, PTCH1, PTH, PTPN14, PTPN3, PTPN4, PTPRD, PTPRJ, PTPRM, PTPRR, PURA, PWWP2B, PXMP4, QKI, RAB10, RAB11FIP1, RAB11FIP2, RAB23, RAB30, RAB35, RAB3D, RAB3IP, RAB40AL, RAB40B, RAB4B, RAB9A, RAB9B, RAD23B, RAD50, RAD9A, RAF1, RANBP3, RAP2C, RAPGEFL1, RAPH1, RARB, RASEF, RASGEF1B, RASSF8, RBBP6, RBM12, RBM24, RBM6, RBMS1, RBMS2, RBPJ, RDH13, RECK, REEP1, RELN, RELT, RET, RFK, RFX3, RGMA, RGS5, RHPN2, RICTOR, RIMKLB, RIMS3, RLIM, RNF10, RNF111, RNF125, RNF138, RNF144B, RNF183, RNF217, RNF41, RNF43, RNMT, ROCK2, RORA, RPRD1B, RPS6KA3, RPS6KA6, RPS6KB1, RRAGA, RREB1, RSBN1, RSPO3, RTF1, RTN3, RTN4, RUNX1T1, RYBP, SALL1, SALL3, SALL4, SAMD10, SAMD4A, SARM1, SATB2, SAV1, SBNO1, SCAF11, SCAI, SCN2A, SCN4B, SCN8A, SCOC, SCUBE3, SEC14L4, SEC24A, SEC61A1, SEH1L, SEMA3A, SEMA3D, SEMA5B, SEMA6D, SENP2, SENP5, SERBP1, SESN1, SESTD1, SETD3, SF3B3, SGCA, SGK1, SGPL1, SH2D2A, SH3BP2, SH3GL2, SHOC2, SIAH1, SIDT1, SIDT2, SIK1, SIPA1L2, SIRT4, SKI, SKIL, SLC11A2, SLC12A2, SLC13A1, SLC13A3, SLC15A4, SLC16A6, SLC1A2, SLC20A2, SLC22A17, SLC24A3, SLC25A22, SLC25A37, SLC2A14, SLC2A3, SLC30A8, SLC35A4, SLC35B2, SLC35G1, SLC36A1, SLC38A4, SLC39A10, SLC39A9, SLC4A4, SLC4A7, SLC4A8, SLC6A11, SLC6A4, SLC7A2, SLC9A8, SLIT2, SLITRK1, SLITRK6, SMAD7, SMPD1, SMURF1, SMURF2, SNCG, SNIP1, SNRK, SNRNP48, SNRPB2, SNTB2, SNX16, SOBP, SOCS6, SON, SOS2, SOX6, SPAG7, SPRED1, SPRY4, SPRYD3, SPSB4, SPTBN2, SPTLC1, SRP72, SRPK1, SRPRB, SSR1, SSRP1, SSTR3, SSU72, ST7L, ST8SIA3, STK33, STOX2, STRADB, STX1A, STXBP1, STXBP3, STXBP5, SUZ12, SVEP1, SVIP, SWAP70, SYDE1, SYDE2, SYNJ1, SYPL1, SYT3, SYT4, TACC1, TAF5, TAOK1, TARBP1, TARBP2, TASP1, TATDN3, TBC1D16, TBC1D9, TBL1XR1, TBP, TBPL1, TFAP2A, TFAP2D, TFCP2L1, TFEC, TFPI2, TGFBR3, TGIF2, THSD4, THUMPD1, TIPE3, TLE4, TLK1, TLL1, TLR1, TM7SF3, TMC7, TMCC1, TMEM100, TMEM135, TMEM138, TMEM143, TMEM154, TMEM178B, TMEM183A, TMEM221, TMEM33, TMEM43, TMEM68, TNFSF13B, TNIK, TNRC6B, TOX3, TP53INP1, TPD52L3, TPM2, TPM3, TPRG1L, TRABD2B, TRAF3, TRAF6, TRAM1, TRIM35, TRIM36, TRIM37, TRIM66, TRIP11, TRPC1, TSC1, TSC22D2, TSPAN5, TSPYL2, TTC1, TTC14, TTC38, TTC39A, TUBA1A, TUBA4A, TUBGCP2, TXN2, TXNDC17, TXNRD2, UBAC1, UBAP1, UBE2B, UBE2J1, UBE2Q1, UBE2V1, UBE3C, UBE4A, UBE4B, UBFD1, UBL3, UBN2, UBQLNL, UBR3, UHMK1, UMOD, UNC13A, UNC5B, UNC5D, UROS, USP12, USP14, USP15, USP25, USP3, USP32, USP38, USP42, USP44, USP49, USP9X, VAMP1, VAMP8, VAPB, VCL, VMA12, VPS33B, VPS4A, VSTM2A, VSX1, VTI1B, WASL, WBP11, WDTC1, WEE1, WIPI2, WNK3, WNT2B, WNT3A, WNT4, WNT7A, WSB1, WWC1, WWP1, XDH, XIRP2, XPO7, XPR1, YAP1, YOD1, YRDC, YTHDC1, YWHAH, YWHAQ, ZBTB10, ZBTB2, ZBTB33, ZBTB34, ZBTB39, ZBTB43, ZBTB44, ZBTB46, ZBTB7A, ZC3H11A, ZC3H13, ZCCHC2, ZCCHC3, ZDHHC14, ZDHHC15, ZDHHC16, ZDHHC21, ZDHHC23, ZER1, ZFHX3, ZFHX4, ZFYVE1, ZHX1, ZMAT3, ZMYM2, ZNF117, ZNF177, ZNF264, ZNF267, ZNF275, ZNF362, ZNF367, ZNF423, ZNF436, ZNF449, ZNF548, ZNF609, ZNF622, ZNF662, ZNF691, ZNF697, ZNF699, ZNF704, ZNF705A, ZNF705D, ZNHIT6, ZNRF2, ZNRF3, ZSWIM3
Column: 12967_2024_5876_MOESM7_ESM.xlsx-hsa-miR-424-5p-Unnamed_7

Genes (52): ABTB2, ANKRD13B, ASPNAT, C1orf226, C8orf58, CASZ1, CBX2, CNIH2, CSMD1, CXCR3, CYB561, DLL1, DMPK, ESPN, EXOC3L2, FASN, FGFR1, FGFR4, FSTL4, G0S2, GLS2, HOXA3, HSPG2, IPPK, IRAK2, KCTD1, KLHDC8B, LMTK1, MXD3, OSCAR, OTX1, PDCD1, PLXNA2, PMM1, PTPN14, PWWP2B, RAPGEFL1, RET, RIMS3, SGCA, SH2D2A, SIK1, SLC13A3, SLC22A17, SLC25A22, TMEM143, TPM2, TTC39A, ZBTB46, ZNF177, ZNF264, ZNF367
Column: 12967_2024_5876_MOESM7_ESM.xlsx-hsa-miR-424-5p-Unnamed_14

Paper: PMC11577717 (part 12 of 12)
